Source: Rummagene, which extracts columns of genes from supplementary tables. Genes are given as human symbols even where the study used another organism, and not in the table's order.

Genes (556): ABCA1, ABCF3, ABHD15, ABLIM1, ACKR2, ACMSD, ACOT9, ACVR1, ADM, ADRB2, AFAP1L2, AGO2, AGTRAP, AKTIP, ALPP, ALYREF, AMT, AP1AR, AQP5, AQP9, ARHGEF12, ARID1B, ASPHD2, ATG2A, ATOSB, ATP13A3, ATP2B1, ATP5MC3, ATP8A2, ATPAF1, AZGP1, B3GNT2, BANK1, BASP1, BAZ2A, BCAR3, BCL7A, BCL9L, BLCAP, BNIP1, BPGM, C20orf202, C4orf36, C7orf57, CA2, CAAP1, CALHM1, CALM2, CALML6, CAMSAP2, CARF, CASTOR1, CBS, CBX6, CCDC106, CCDC28B, CCL3, CCL3L3, CCL8, CCR7, CCZ1, CD207, CD300A, CD6, CDC20, CDC34, CDC45, CDC7, CDHR2, CDIN1, CDK1, CDT1, CEBPB, CENPK, CENPW, CEP120, CEP19, CFLAR, CGAS, CHCHD1, CHD8, CHEK1, CHST15, CLDN11, CNBP, COL12A1, COL4A2, COMTD1, COPG1, CSF1R, CTAGE6, CTSL, CX3CR1, CXCL10, CXCL16, CXCL2, CXCL3, CXCL5, CXCL8, CYBA, CYP1B1, CYP27A1, CYP27B1, DCP1A, DCUN1D4, DENND4C, DKK3, DLL3, DLST, DNAI2, DNAJB8, DOLK, DPH6, DPM1, DPM2, DSN1, DTD2, DTL, DUSP1, DUSP23, E2F2, EAPP, ECPAS, ECT2, EEF1A2, EEF1AKMT1, EEF2KMT, EGR3, EID1, EML3, EMP1, EMP3, ENC1, ENGASE, ENKD1, ENPP5, EPDR1, ERF, ESCO1, EVI5, FAM169A, FAM171A2, FANCC, FASN, FBXO40, FBXO6, FCER1G, FCHO2, FDX2, FEZ1, FGFR3, FGL2, FIRRM, FLNA, FOSB, FOXJ3, FPGS, GABARAPL1, GALK2, GALM, GALNT11, GANAB, GAPT, GEMIN5, GGH, GINS2, GINS3, GMDS, GMPS, GNAI1, GNG3, GNGT2, GOLGA3, GOLIM4, GPHRB, GPR146, GPR148, GPSM2, GRAMD2B, GYPC, GZMA, GZMB, H2AC25, H2BC12, H2BC18, H3C13, H3C3, HBG2, HHLA2, HIPK3, HLA-DOA, HLA-DPB1, HMG20B, HNRNPA0, HNRNPL, HNRNPM, HNRNPUL1, HOXA1, HOXB4, HOXC13, HSDL2, HSH2D, ICAM2, ICE1, ID3, IFI35, IFI6, IFIT5, IFNG, IFTAP, IGF1R, IGFBP7, IL13RA1, IL17F, IL17RB, IL1A, IL32, IL7R, IMPDH1, INPPL1, ISG15, ISYNA1, ITGA5, KBTBD2, KDM2A, KDM3A, KIAA0319L, KIAA0586, KIF20B, KLF10, KLF3, KLHDC7A, KLHDC7B, KLHL21, KLHL6, KLRC1, KRT73, KRTAP10-11, LAIR2, LHFPL2, LIFR, LILRB3, LIMA1, LINGO2, LINS1, LIPI, LIPT2, LMNA, LMOD3, LNPEP, LPIN2, LRP12, LRRC18, LRRC8B, LSM10, LSS, LY6E, M1AP, MADD, MAFB, MAGT1, MAP1S, MAP3K6, MAP3K8, MARCKS, MAU2, MBD4, MBNL1, MCM10, MCM4, MECP2, MED27, MEF2D, MESP1, METAP2, METTL6, MFAP3, MGA, MICAL2, MIEN1, MLF2, MLKL, MLST8, MLYCD, MMP7, MMP9, MN1, MORC3, MOSPD1, MPHOSPH6, MRPL16, MRPS18C, MRTFB, MSMO1, MT-CO3, MTF2, MTHFD2L, MTURN, MYH10, MYH4, MYL7, NAT14, NAV2, NCAPG, NCR3, NDC80, NDUFS2, NECTIN3, NEIL1, NFKBIB, NIN, NIPBL, NLRP2, NMRK1, NMT1, NMUR1, NPDC1, NRGN, NUBPL, NUCLEOLIN, NUDT16, NUP43, NUSAP1, OCLN, OLFM2, OLR1, OR1A1, OTUD4, PAPOLG, PARP1, PARPBP, PCLAF, PCNT, PCSK9, PDCL, PDE6B, PDE7B, PECR, PEX39, PFDN4, PFDN6, PFN1, PGM2, PGPEP1, PHF12, PHKA2, PID1, PIGK, PIK3C3, PIK3IP1, PIM3, PITPNA, PKN2, PLA2G4F, PLAU, PLEKHA8, PLEKHJ1, PLK1, PMAIP1, PMF1, PNMA1, POLQ, POLR3D, POMZP3, PPIA, PPP1CA, PPP1R7, PPP2R2D, PPP3R1, PRADC1, PRAMEF7, PRDM1, PRG2, PRPH, PRR5, PSD3, PSTK, PSTPIP2, PTGR3, PTMS, PUM3, PYROXD2, RAB11FIP2, RAB35, RAC1, RANGAP1, RAP1B, RASGRP3, RCAN3, RCBTB1, RER1, RGL1, RGMA, RGPD1, RHEBL1, RHOA, RHOC, RHOF, RMND5A, RNF141, RNF144B, RPL27A, RPL36, RPL39L, RPLP1, RPS2, RRN3, S100A4, SAR1A, SCG5, SDHC, SEC24A, SELENOI, SELENOO, SEMA4C, SERPINB2, SF3B2, SF3B3, SF3B4, SGSM2, SHPK, SIK2, SLC20A2, SLC22A15, SLC25A11, SLC27A5, SLC44A1, SLC46A2, SLC50A1, SLC66A2, SLC7A9, SLFN12, SMARCA5, SMOX, SNCG, SNRPD3, SNX17, SOCS6, SORL1, SOWAHC, SPAG9, SPATS2L, SPINK2, SPINT2, SPOCK2, SPP1, SPSB1, SPSB2, SRA1, SRSF7, STH, STING1, STK35, STOM, SYCE2, TAF5L, TAMALIN, TAPT1, TBX15, TBXAS1, TCTN1, TESC, TET3, THBS1, THNSL2, TIMM9, TIMP2, TIPARP, TK1, TK2, TLNRD1, TM4SF1, TMEM11, TMEM127, TMEM158, TMEM165, TMEM200C, TMEM64, TMEM94, TMIGD2, TNN, TNRC6B, TPM3, TPT1, TRAF3, TRIB2, TRIP13, TRMT61A, TSC22D2, TSPYL2, TTC17, TTC7B, TUBA1B, TUBA1C, TUBA4A, TUBB2B, TUBGCP5, TXNDC15, TXNDC17, TXNIP, TYMS, U2AF2, UBE2D2, UBE2Q1, UBE2T, UBE2U, UBTD1, UCK2, UGCG, UHMK1, ULK1, ULK3, VARS1, VCAN, VCPKMT, VEGFA, VLDLR, VPS11, VPS26B, VPS4A, VPS9D1, VSIG2, WDFY3, WDR6, WDR83OS, WEE1, XCL1, XPO1, YDJC, ZBTB20, ZBTB41, ZBTB7A, ZC3H14, ZC3H4, ZDHHC18, ZFP91, ZMIZ2, ZNF124, ZNF217, ZNF223, ZNF275, ZNF331, ZNF367, ZNF418, ZNF425, ZNF480, ZNF483, ZNF563, ZNF679, ZNF71, ZNF76, ZNF761, ZNF786, ZNF841, ZNF875, ZNRD2
Column: 12974_2020_1822_MOESM2_ESM.xlsx-miR-99b-Ensembl_gene_ID
Caption: two studies showing upregulation of certain miRNAs within microglia in ALS mouse models [107, **2**]  Additional file 2. List of genes and biological processes targeted by dysregulated miRNAs. List of genes targeted by the six miRNAs found concurrently upregulated in the biological fluids of ALS patients and inside microglia from SOD1G93A mice. These are only the genes that have been experimentally validated to be targeted by each miRNA. Gene ontology analysis of these genes revealed enrichment in several biological processes, including processes commonly affected in ALS

Genes (554): ABCA1, ABCF3, ABHD15, ABLIM1, ACKR2, ACMSD, ACOT9, ACVR1, ADM, ADRB2, AFAP1L2, AGO2, AGTRAP, AKTIP, ALPP, ALYREF, AMT, AP1AR, AQP5, AQP9, ARHGEF12, ARID1B, ASPHD2, ATG2A, ATOSB, ATP13A3, ATP2B1, ATP5MC3, ATP8A2, ATPAF1, AZGP1, B3GNT2, BANK1, BASP1, BAZ2A, BCAR3, BCL7A, BCL9L, BLCAP, BNIP1, BPGM, C20orf202, C4orf36, C7orf57, CA2, CAAP1, CALHM1, CALM2, CALML6, CAMSAP2, CARF, CASTOR1, CBS, CBX6, CCDC106, CCDC28B, CCL3, CCL3L3, CCL8, CCR7, CCZ1, CD207, CD300A, CD6, CDC20, CDC34, CDC45, CDC7, CDHR2, CDIN1, CDK1, CDT1, CEBPB, CENPK, CENPW, CEP120, CEP19, CFLAR, CGAS, CHCHD1, CHD8, CHEK1, CHST15, CLDN11, CNBP, COL12A1, COL4A2, COMTD1, COPG1, CSF1R, CTAGE6, CTSL, CX3CR1, CXCL10, CXCL16, CXCL2, CXCL3, CXCL5, CXCL8, CYBA, CYP1B1, CYP27A1, CYP27B1, DCP1A, DCUN1D4, DENND4C, DKK3, DLL3, DLST, DNAI2, DNAJB8, DOLK, DPH6, DPM1, DPM2, DSN1, DTD2, DTL, DUSP1, DUSP23, E2F2, EAPP, ECPAS, ECT2, EEF1A2, EEF1AKMT1, EEF2KMT, EGR3, EID1, EML3, EMP1, EMP3, ENC1, ENGASE, ENKD1, ENPP5, EPDR1, ERF, ESCO1, EVI5, FAM169A, FAM171A2, FANCC, FASN, FBXO40, FBXO6, FCER1G, FCHO2, FDX2, FEZ1, FGFR3, FGL2, FIRRM, FLNA, FOSB, FOXJ3, FPGS, GABARAPL1, GALK2, GALM, GALNT11, GANAB, GAPT, GEMIN5, GGH, GINS2, GINS3, GMDS, GMPS, GNAI1, GNG3, GNGT2, GOLGA3, GOLIM4, GPHRB, GPR146, GPR148, GPSM2, GRAMD2B, GYPC, GZMA, GZMB, H2AC25, H2BC12, H2BC18, H2BC8, H3C13, HBG2, HHLA2, HIPK3, HLA-DOA, HMG20B, HNRNPA0, HNRNPL, HNRNPM, HNRNPUL1, HOXA1, HOXB4, HOXC13, HSDL2, HSH2D, ICAM2, ICE1, ID3, IFI35, IFI6, IFIT5, IFNG, IFTAP, IGF1R, IGFBP7, IL13RA1, IL17F, IL17RB, IL1A, IL32, IL7R, IMPDH1, INPPL1, ISG15, ISYNA1, ITGA5, KBTBD2, KDM2A, KDM3A, KIAA0319L, KIAA0586, KIF20B, KLF10, KLF3, KLHDC7A, KLHDC7B, KLHL21, KLHL6, KLRC1, KRT73, KRTAP10-11, LAIR2, LHFPL2, LIFR, LILRB3, LIMA1, LINGO2, LINS1, LIPI, LIPT2, LMNA, LMOD3, LNPEP, LPIN2, LRP12, LRRC18, LRRC8B, LSM10, LSS, LY6E, M1AP, MADD, MAFB, MAGT1, MAP1S, MAP3K6, MAP3K8, MARCKS, MAU2, MBD4, MBNL1, MCM10, MCM4, MECP2, MED27, MEF2D, MESP1, METAP2, METTL6, MFAP3, MGA, MIEN1, MLF2, MLKL, MLST8, MLYCD, MMP7, MMP9, MN1, MORC3, MOSPD1, MPHOSPH6, MRPL16, MRPS18C, MRTFB, MSMO1, MTARC2, MTF2, MTHFD2L, MTURN, MYH10, MYH4, MYL7, NAT14, NAV2, NCAPG, NCR3, NDC80, NDUFS2, NECTIN3, NEIL1, NFKBIB, NIN, NIPBL, NLRP2, NMRK1, NMT1, NMUR1, NPDC1, NRGN, NUBPL, NUCLEOLIN, NUDT16, NUP43, NUSAP1, OCLN, OLFM2, OLR1, OR1A1, OTUD4, PAPOLG, PARP1, PARPBP, PCLAF, PCNT, PCSK9, PDCL, PDE6B, PDE7B, PECR, PEX39, PFDN4, PFDN6, PFN1, PGM2, PGPEP1, PHF12, PHKA2, PID1, PIGK, PIK3C3, PIK3IP1, PIM3, PITPNA, PKN2, PLA2G4F, PLAU, PLEKHA8, PLEKHJ1, PLK1, PMAIP1, PMF1, PNMA1, POLQ, POLR3D, POMZP3, PPIA, PPP1CA, PPP1R7, PPP2R2D, PPP3R1, PRADC1, PRAMEF7, PRDM1, PRG2, PRPH, PRR5, PSD3, PSTK, PSTPIP2, PTGR3, PTMS, PUM3, PYROXD2, RAB11FIP2, RAB35, RAC1, RANGAP1, RAP1B, RASGRP3, RCAN3, RCBTB1, RER1, RGL1, RGMA, RGPD1, RHEBL1, RHOA, RHOC, RHOF, RMND5A, RNF141, RNF144B, RPL27A, RPL36, RPL39L, RPLP1, RPS2, RRN3, S100A4, SAR1A, SCG5, SDHC, SEC24A, SELENOI, SELENOO, SEMA4C, SERPINB2, SF3B2, SF3B3, SF3B4, SGSM2, SHPK, SIK2, SLC20A2, SLC22A15, SLC25A11, SLC27A5, SLC44A1, SLC46A2, SLC50A1, SLC66A2, SLC7A9, SLFN12, SMARCA5, SMOX, SNCG, SNRPD3, SNX17, SOCS6, SORL1, SOWAHC, SPAG9, SPATS2L, SPINK2, SPINT2, SPOCK2, SPP1, SPSB1, SPSB2, SRA1, SRSF7, STH, STING1, STK35, STOM, SYCE2, TAF5L, TAMALIN, TAPT1, TBX15, TBXAS1, TCTN1, TESC, TET3, THBS1, THNSL2, TIMM9, TIMP2, TIPARP, TK1, TK2, TLNRD1, TM4SF1, TMEM11, TMEM127, TMEM158, TMEM165, TMEM200C, TMEM64, TMEM94, TMIGD2, TNN, TNRC6B, TPM3, TPT1, TRAF3, TRIB2, TRIP13, TRMT61A, TSC22D2, TSPYL2, TTC17, TTC7B, TUBA1B, TUBA1C, TUBA4A, TUBB2B, TUBGCP5, TXNDC15, TXNDC17, TXNIP, TYMS, U2AF2, UBE2D2, UBE2Q1, UBE2T, UBE2U, UBTD1, UCK2, UGCG, UHMK1, ULK1, ULK3, VARS1, VCAN, VCPKMT, VEGFA, VLDLR, VPS11, VPS26B, VPS4A, VPS9D1, VSIG2, WDFY3, WDR6, WDR83OS, WEE1, XCL1, XPO1, YDJC, ZBTB20, ZBTB41, ZBTB7A, ZC3H14, ZC3H4, ZDHHC18, ZFP91, ZMIZ2, ZNF124, ZNF217, ZNF223, ZNF275, ZNF331, ZNF367, ZNF418, ZNF425, ZNF480, ZNF483, ZNF563, ZNF679, ZNF71, ZNF76, ZNF761, ZNF786, ZNF841, ZNF875, ZNRD2
Column: 12974_2020_1822_MOESM2_ESM.xlsx-miR-99b-Gene

Genes (832): ABCC5, ABCC9, ABCG2, ACBD3, ACBD5, ACSL1, ADAM22, ADNP, ADNP2, AEBP2, AFF1, AFF4, AGBL2, AGTR2, AHCYL2, AHRR, AKIRIN2, AKT1S1, AKT2, ALAD, ALAS1, ALCAM, ALDH9A1, ALDOA, AMMECR1, ANKFY1, ANKRD13C, ANKRD40, ANKRD42, ANKRD44, ANKRD50, ANLN, AP3B1, AP3S2, AP4B1, APOBEC3C, ARCN1, ARF4, ARG2, ARHGAP12, ARID5B, ARK2N, ARL10, ARL14EP, ARL15, ARL5A, ARL6IP6, ARMCX2, ARPC1A, ARPC1B, ARRDC3, ASB7, ASCC3, ASH1L, ASPM, ATF2, ATF7IP, ATG3, ATG7, ATM, ATP1B1, ATP2A2, ATXN1, ATXN1L, BACH1, BAZ2A, BCL10, BIRC6, BKGD, BMAL1, BMP8A, BMPR2, BNC2, BOD1, BPTF, BRD8, BRIX1, BRK1, BRMS1L, BTN2A2, BTNL9, C11orf16, C2, C4BPB, C5orf24, C6orf47, C9orf72, CA11, CA5B, CAAP1, CALCOCO1, CALCOCO2, CALR, CAP1, CAPRIN1, CAPZB, CASK, CASP8, CAST, CBLN3, CBX2, CC2D1B, CCDC28B, CCDC47, CCDC6, CCNE1, CCNJ, CCNT2, CCR6, CD47, CDC6, CDCA4, CDKN1B, CELF2, CENPK, CEP350, CEP43, CEP97, CERS6, CFL2, CFLAR, CHD1, CHERP, CHGB, CHID1, CHM, CHMP7, CHST1, CHST11, CIITA, CILK1, CITED2, CKAP2, CLCN5, CLDN12, CLDND1, CLEC4D, CLIC2, CLIC4, CLOCK, CLTA, CMPK1, CNBP, CNIH4, CNOT4, COG3, COP1, COPA, COPG1, COPS7A, CPOX, CREB3L2, CREB5, CRH, CRK, CS, CSDE1, CSE1L, CSNK1E, CTNNB1, CTNND1, CTTN, CUX1, CXADR, CYB5B, CYP2R1, DAG1, DCAF10, DCAF16, DCBLD2, DCP1A, DCTN2, DCTN4, DCUN1D4, DDHD1, DGKH, DHX57, DIAPH2, DICER1, DIS3, DMTF1, DNAAF2, DNAJB4, DOCK10, DOT1L, DPY19L4, DTD1, DUSP16, DUSP7, DYRK1A, E2F2, E2F5, ECHDC1, EDEM3, EDRF1, EEF1A1, EEIG1, EI24, EIF2A, EIF2AK2, EIF2S1, EIF3B, EIF3E, EIF3L, EIF4E, EIF4G3, EIF5B, ELF1, ELK3, ELL2, ELOA, ENAH, ENPP4, ENTPD1, ENTR1, EP400, EPHA2, EPM2AIP1, ERO1A, ERP44, ETFRF1, ETNK2, EVI2B, EVI5, EXOSC2, FAM114A1, FAM13A, FAM177A1, FAM209A, FAM216A, FAM222B, FAM241A, FAT1, FBF1, FBXO28, FBXO3, FBXO7, FBXO8, FHIP2A, FIGNL1, FITM2, FKBP11, FKBP2, FLT1, FLVCR1, FMR1, FNDC3A, FNDC3B, FNIP2, FOCAD, FOXF2, FOXK2, FRMD4A, FSTL5, FYCO1, FYRD1, FZD7, GAB1, GAN, GATC, GATD3, GCNT2, GFPT1, GID4, GIGYF1, GLCCI1, GLDC, GLMP, GLT8D1, GMPPA, GNAQ, GNAS, GNPNAT1, GOLGA1, GOLGA4, GOLGA5, GOLM1, GPAT4, GPC4, GPD1L, GPR180, GRK4, GRTP1, GSK3A, GTF2H1, GTF3C4, GUCY1B1, H2BC21, H2BC5, H4C4, HAPSTR1, HCFC1, HCFC2, HCLS1, HEBP2, HECTD1, HECW2, HELLS, HERPUD1, HGS, HIBCH, HIP1, HIPK1, HIPK3, HMGA1, HNRNPA2B1, HNRNPC, HNRNPD, HNRNPL, HNRNPR, HOXA13, HS2ST1, HSBP1, HSDL1, HSFY2, HSPA1B, HUWE1, IDH1, IDI1, IFI30, IFT38, ILF2, ILF3, INCENP, INPP5A, INSIG2, IP6K1, IPMK, IPO11, IPO7, IRAK1, IRF2BP1, IRF4, ITGA8, ITGAV, ITGB8, JAK3, JMY, JUNB, KAT6A, KCND3, KCNJ14, KCTD12, KCTD13, KCTD7, KDELR1, KDELR2, KDM3B, KDM5C, KHSRP, KIAA0319L, KIAA1191, KIF1C, KIF5B, KLF13, KLF4, KLHL15, KLHL20, KLHL24, KMT2A, KMT2D, KNTC1, KRIT1, KRTAP4-5, KTI12, KTN1, LAMP2, LAP3, LATS1, LCOR, LCORL, LENG8, LGR5, LIN7C, LIPA, LITAF, LMAN1, LMBRD2, LMO4, LRP8, LRRC1, LRRC47, LXN, LYN, LYST, MALT1, MAMDC2, MAML2, MAN1A1, MAN1A2, MANBAL, MAPK13, MAPK6, MAPK8IP3, MARCHF7, MARCHF8, MBD6, MCC, MCFD2, MDM2, ME1, MEDAG, MEF2A, MEGF9, MELK, MEPCE, MESP2, METAP2, MFHAS1, MGAT4A, MIER1, MINPP1, MKLN1, MLXIP, MMD, MMGT1, MOB4, MORF4L1, MORF4L2, MPC2, MRFAP1, MRGPRX1, MROH7, MRPL23, MRTFB, MSH6, MTCH1, MTCL2, MTHFR, MTIF3, MTMR2, MTREX, MTUS1, MUSK, MYH9, MYO1C, NAA15, NAP1L2, NAXD, NCKAP1, NDUFA5, NDUFV3, NEFH, NELFB, NETO2, NF1, NFIA, NFIB, NHLRC2, NIN, NINJ2, NLN, NME1, NOL4L, NOP10, NPLOC4, NR1D2, NR2C1, NR2C2, NR2F6, NR3C1, NRROS, NSD2, NSD3, NSDHL, NSFL1C, NT5DC2, NUCKS1, NUFIP2, NUP205, NUP210, NUP58, OAS3, OGFOD1, OSBP, OSBPL8, OST4, OTULINL, OXR1, P4HA1, PABPN1, PACRGL, PAFAH1B2, PARP1, PATZ1, PBX1, PCDH10, PCDHB14, PCDHB15, PCDHGA10, PCDHGA2, PCGF3, PCMTD1, PCMTD2, PCSK1, PDE7A, PDIK1L, PDLIM1, PDZD11, PDZD8, PEA15, PELI1, PFKM, PHACTR1, PHAF1, PHIP, PHLDB2, PIAS2, PIK3CD, PIK3R2, PIK3R5, PIK3R6, PITPNB, PITPNC1, PJA2, PKN2, PLOD1, PLPP3, PLPP5, PLXNB2, PNMA5, PNO1, POGZ, POT1, POU2F2, PPFIA1, PPIL4, PPM1B, PPP1R10, PPP1R15B, PPP1R2, PPP2R1A, PPP2R2A, PPP2R2C, PPP3R1, PRC1, PRDM1, PRDM2, PRKCD, PRKDC, PROM1, PRPF8, PRRC2C, PSMA4, PSMB5, PSMB8, PSMD12, PSMD3, PTAR1, PTGS2, PTPN11, PTPRF, PTPRJ, PUM1, PURB, QSER1, R3HDM2, RAB10, RAB11FIP1, RAB11FIP2, RAB12, RAB14, RAB1A, RAB29, RAB3A, RAB3IP, RAB40B, RABGAP1L, RAC1, RAN, RARG, RASSF8, RB1CC1, RBM26, RBM27, RBM47, RBM8A, RBMS1, RBSN, RELCH, RERE, RFK, RFX7, RGL2, RGS5, RHEB, RHOBTB3, RIC1, RICTOR, RIMOC1, RINT1, RIPOR1, RMND5A, RNF126, RNF170, RNF44, RNF7, ROCK2, RPE, RPL27, RPL30, RPRD1A, RPS11, RPS29, RRAGA, RREB1, RRM2B, RTL8C, SACK1D, SAMD12, SCAMP1, SCNN1A, SEC16A, SEC24B, SECISBP2, SEMA7A, SERP1, SESN1, SETD5, SETX, SF3A1, SF3B1, SH2D1A, SIGLEC10, SIK2, SIX4, SKP2, SLC11A2, SLC17A5, SLC23A2, SLC30A9, SLC33A1, SLC33A2, SLC35F5, SLC37A3, SLC38A1, SLC39A10, SLC49A4, SLC6A4, SLC75A1, SLC7A11, SLIRP, SMAD4, SMAD7, SMCHD1, SMG1, SMIM15, SND1, SNRNP200, SNRPD1, SNX16, SNX18, SNX19, SNX3, SPART, SPMIP4, SPPL2A, SRGAP1, SSX2IP, ST6GAL1, ST6GALNAC1, STAM2, STARD9, STAU1, STRN3, STS, STX12, STX16, STXBP4, SUCO, SUPT7L, SYNCRIP, SYPL1, SYT4, TAB2, TAGAP, TAOK1, TAS2R7, TASOR2, TCEANC, TECR, TENT5A, TET3, TEX2, TFB1M, TFG, TGFBR1, THAP6, THOC5, TIPARP, TIRAP, TLCD5, TLR5, TMBIM6, TMED7, TMEM123, TMEM167A, TMEM170B, TMEM179B, TMEM181, TMEM245, TMEM259, TMEM39B, TMEM59, TMEM60, TMPO, TMTC3, TNIP3, TNKS, TNRC6A, TNRC6B, TOB1, TPD52, TPP2, TPSG1, TRIM14, TRIM24, TRIM33, TRIM36, TRIM37, TSC1, TSC22D3, TSEN34, TSLIG3A, TSPAN3, TSPAN6, TSPYL1, TUBAL3, TULP4, TWF1, TWSG1, TXLNA, UBE2K, UBE2W, UBLCP1, UBP1, UBR4, UGT2B17, USF3, USP22, USP31, USP33, USP54, USP6NL, UTP14C, UTP18, UTRN, VAPA, VAV2, VCPIP1, VEZT, VIPAS39, VKORC1, VKORC1L1, VPS13B, VPS37C, VPS54, VRK1, VSIG1, VWA1, WASL, WDR12, WDR4, XIAP, XPO1, XPO5, YEATS2, YES1, YJU2, ZBTB1, ZBTB10, ZBTB14, ZBTB20, ZBTB3, ZBTB41, ZC3H12C, ZC3H7A, ZCCHC14, ZEB1, ZEB2, ZFP36L1, ZFP36L2, ZFP91, ZKSCAN1, ZMAT3, ZMYND8, ZNF10, ZNF100, ZNF107, ZNF12, ZNF217, ZNF233, ZNF236, ZNF24, ZNF253, ZNF254, ZNF267, ZNF281, ZNF397, ZNF420, ZNF43, ZNF430, ZNF431, ZNF432, ZNF438, ZNF451, ZNF484, ZNF493, ZNF518B, ZNF529, ZNF549, ZNF562, ZNF587B, ZNF608, ZNF609, ZNF620, ZNF626, ZNF644, ZNF652, ZNF675, ZNF680, ZNF701, ZNF703, ZNF708, ZNF714, ZNF724, ZNF730, ZNF737, ZNF816, ZNF91, ZNF98, ZYG11B
Column: 12974_2020_1822_MOESM2_ESM.xlsx-miR-142-3p-Ensembl_gene_ID

Genes (837): ABCC5, ABCC9, ABCG2, ACBD3, ACBD5, ACSL1, ADAM22, ADNP, ADNP2, AEBP2, AFF1, AFF4, AGBL2, AGTR2, AHCYL2, AHRR, AKIRIN2, AKT1S1, AKT2, ALAD, ALAS1, ALCAM, ALDH9A1, ALDOA, AMMECR1, ANKFY1, ANKRD13C, ANKRD40, ANKRD42, ANKRD44, ANKRD50, ANLN, AP3B1, AP3S2, AP4B1, APOBEC3C, ARCN1, ARF4, ARG2, ARHGAP12, ARID5B, ARK2N, ARL10, ARL14EP, ARL15, ARL5A, ARL6IP6, ARMCX2, ARPC1A, ARPC1B, ARRDC3, ASB7, ASCC3, ASH1L, ASPM, ATF2, ATF7IP, ATG3, ATG7, ATM, ATP1B1, ATP2A2, ATXN1, ATXN1L, BACH1, BAZ2A, BCL10, BIRC6, BKGD, BMAL1, BMP8A, BMPR2, BNC2, BOD1, BPTF, BRD8, BRIX1, BRK1, BRMS1L, BTN2A2, BTNL9, C11orf16, C2, C4BPB, C5orf24, C6orf47, C9orf72, CA11, CA5B, CAAP1, CALCOCO1, CALCOCO2, CALR, CAP1, CAPRIN1, CAPZB, CASK, CASP8, CAST, CBLN3, CBX2, CC2D1B, CCDC28B, CCDC47, CCDC6, CCNE1, CCNJ, CCNT2, CCR6, CD47, CDC6, CDCA4, CDKN1B, CELF2, CENPK, CEP350, CEP43, CEP97, CERS6, CFL2, CFLAR, CHD1, CHERP, CHGB, CHID1, CHM, CHMP7, CHST1, CHST11, CIITA, CILK1, CITED2, CKAP2, CLCN5, CLDN12, CLDND1, CLEC4D, CLIC2, CLIC4, CLOCK, CLTA, CMPK1, CNBP, CNIH4, CNOT4, COG3, COP1, COPA, COPG1, COPS7A, CPOX, CREB3L2, CREB5, CRH, CRK, CS, CSDE1, CSE1L, CSNK1E, CTNNB1, CTNND1, CTTN, CUX1, CXADR, CYB5B, CYP2R1, DAG1, DCAF10, DCAF16, DCBLD2, DCP1A, DCTN2, DCTN4, DCUN1D4, DDHD1, DGKH, DHX57, DIAPH2, DICER1, DIS3, DMTF1, DNAAF2, DNAJB4, DOCK10, DOT1L, DPY19L4, DTD1, DUSP16, DUSP7, DYRK1A, E2F2, E2F5, ECHDC1, EDEM3, EDRF1, EEF1A1, EEIG1, EI24, EIF2A, EIF2AK2, EIF2S1, EIF3B, EIF3E, EIF3L, EIF4E, EIF4G3, EIF5B, ELF1, ELK3, ELL2, ELOA, ENAH, ENPP4, ENTPD1, ENTR1, EP400, EPHA2, EPM2AIP1, ERO1A, ERP44, ETFRF1, ETNK2, EVI2B, EVI5, EXOSC2, FAM114A1, FAM13A, FAM177A1, FAM209A, FAM216A, FAM222B, FAM241A, FAT1, FBF1, FBXO28, FBXO3, FBXO7, FBXO8, FHIP2A, FIGNL1, FITM2, FKBP11, FKBP2, FLT1, FLVCR1, FMR1, FNDC3A, FNDC3B, FNIP2, FOCAD, FOXF2, FOXK2, FRMD4A, FSTL5, FYCO1, FYRD1, FZD7, GAB1, GAN, GATC, GATD3, GCNT2, GFPT1, GID4, GIGYF1, GLCCI1, GLDC, GLMP, GLT8D1, GMPPA, GNAQ, GNAS, GNPNAT1, GOLGA1, GOLGA4, GOLGA5, GOLM1, GPAT4, GPC4, GPD1L, GPR180, GRK4, GRTP1, GSK3A, GTF2H1, GTF3C4, GUCY1B1, H2BC21, H2BC5, H4C4, HAPSTR1, HCFC1, HCFC2, HCLS1, HEBP2, HECTD1, HECW2, HELLS, HERPUD1, HGS, HIBCH, HIP1, HIPK1, HIPK3, HMGA1, HNRNPA2B1, HNRNPC, HNRNPD, HNRNPL, HNRNPR, HOXA13, HS2ST1, HSBP1, HSDL1, HSFY2, HSPA1B, HUWE1, IDH1, IDI1, IFI30, IFT38, ILF2, ILF3, INCENP, INPP5A, INSIG2, IP6K1, IPMK, IPO11, IPO7, IRAK1, IRF2BP1, IRF4, ITGA8, ITGAV, ITGB8, JAK3, JMY, JUNB, KAT6A, KCND3, KCNJ14, KCTD12, KCTD13, KCTD7, KDELR1, KDELR2, KDM3B, KDM5C, KHSRP, KIAA0319L, KIAA1191, KIF1C, KIF5B, KLF13, KLF4, KLHL15, KLHL20, KLHL24, KMT2A, KMT2D, KNTC1, KRIT1, KRTAP4-5, KTI12, KTN1, LAMP2, LAP3, LATS1, LCOR, LCORL, LENG8, LGR5, LIN7C, LIPA, LITAF, LMAN1, LMBRD2, LMO4, LRP8, LRRC1, LRRC47, LXN, LYN, LYST, MALT1, MAMDC2, MAML2, MAN1A1, MAN1A2, MANBAL, MAPK13, MAPK6, MAPK8IP3, MBD6, MCC, MCFD2, MDM2, ME1, MEDAG, MEF2A, MEGF9, MELK, MEPCE, MESP2, METAP2, MFHAS1, MGAT4A, MIER1, MINPP1, MKLN1, MLXIP, MMD, MMGT1, MOB4, MORF4L1, MORF4L2, MPC2, MRFAP1, MRGPRX1, MROH7, MRPL23, MRTFB, MSH6, MT-ATP6, MT-CO2, MT-ND1, MT-ND2, MT-ND4, MT-ND5, MTCH1, MTCL2, MTHFR, MTIF3, MTMR2, MTREX, MTUS1, MUSK, MYH9, MYO1C, NAA15, NAP1L2, NAXD, NCKAP1, NDUFA5, NDUFV3, NEFH, NELFB, NETO2, NF1, NFIA, NFIB, NHLRC2, NIN, NINJ2, NLN, NME1, NOL4L, NOP10, NPLOC4, NR1D2, NR2C1, NR2C2, NR2F6, NR3C1, NRROS, NSD2, NSD3, NSDHL, NSFL1C, NT5DC2, NUCKS1, NUFIP2, NUP205, NUP210, NUP58, OAS3, OGFOD1, OSBP, OSBPL8, OST4, OTULINL, OXR1, P4HA1, PABPN1, PACRGL, PAFAH1B2, PARP1, PATZ1, PBX1, PCDH10, PCDHB14, PCDHB15, PCDHGA10, PCDHGA2, PCGF3, PCMTD1, PCMTD2, PCSK1, PDE7A, PDIK1L, PDLIM1, PDZD11, PDZD8, PEA15, PELI1, PFKM, PHACTR1, PHAF1, PHIP, PHLDB2, PIAS2, PIK3CD, PIK3R2, PIK3R5, PIK3R6, PITPNB, PITPNC1, PJA2, PKN2, PLOD1, PLPP3, PLPP5, PLXNB2, PNMA5, PNO1, POGZ, POT1, POU2F2, PPFIA1, PPIL4, PPM1B, PPP1R10, PPP1R15B, PPP1R2, PPP2R1A, PPP2R2A, PPP2R2C, PPP3R1, PRC1, PRDM1, PRDM2, PRKCD, PRKDC, PROM1, PRPF8, PRRC2C, PSMA4, PSMB5, PSMB8, PSMD12, PSMD3, PTAR1, PTGS2, PTPN11, PTPRF, PTPRJ, PUM1, PURB, QSER1, R3HDM2, RAB10, RAB11FIP1, RAB11FIP2, RAB12, RAB14, RAB1A, RAB29, RAB3A, RAB3IP, RAB40B, RABGAP1L, RAC1, RAN, RARG, RASSF8, RB1CC1, RBM26, RBM27, RBM47, RBM8A, RBMS1, RBSN, RELCH, RERE, RFK, RFX7, RGL2, RGS5, RHEB, RHOBTB3, RIC1, RICTOR, RIMOC1, RINT1, RIPOR1, RMND5A, RNF126, RNF170, RNF44, RNF7, ROCK2, RPE, RPL27, RPL30, RPRD1A, RPS11, RPS29, RRAGA, RREB1, RRM2B, RTL8C, SACK1D, SAMD12, SCAMP1, SCNN1A, SEC16A, SEC24B, SECISBP2, SEMA7A, SERP1, SESN1, SETD5, SETX, SF3A1, SF3B1, SH2D1A, SIGLEC10, SIK2, SIX4, SKP2, SLC11A2, SLC17A5, SLC23A2, SLC30A9, SLC33A1, SLC33A2, SLC35F5, SLC37A3, SLC38A1, SLC39A10, SLC49A4, SLC6A4, SLC75A1, SLC7A11, SLIRP, SMAD4, SMAD7, SMCHD1, SMG1, SMIM15, SND1, SNRNP200, SNRPD1, SNX16, SNX18, SNX19, SNX3, SPART, SPMIP4, SPPL2A, SRGAP1, SSX2IP, ST6GAL1, ST6GALNAC1, STAM2, STARD9, STAU1, STRN3, STS, STX12, STX16, STXBP4, SUCO, SUPT7L, SYNCRIP, SYPL1, SYT4, TAB2, TAGAP, TAOK1, TAS2R7, TASOR2, TCEANC, TECR, TENT5A, TET3, TEX2, TFB1M, TFG, TGFBR1, THAP6, THOC5, TIPARP, TIRAP, TLCD5, TLR5, TMBIM6, TMED7, TMEM123, TMEM167A, TMEM170B, TMEM179B, TMEM181, TMEM245, TMEM259, TMEM39B, TMEM59, TMEM60, TMPO, TMTC3, TNIP3, TNKS, TNRC6A, TNRC6B, TOB1, TPD52, TPP2, TPSG1, TRIM14, TRIM24, TRIM33, TRIM36, TRIM37, TSC1, TSC22D3, TSEN34, TSLIG3A, TSPAN3, TSPAN6, TSPYL1, TUBAL3, TULP4, TWF1, TWSG1, TXLNA, UBE2K, UBE2W, UBLCP1, UBP1, UBR4, UGT2B17, USF3, USP22, USP31, USP33, USP54, USP6NL, UTP14C, UTP18, UTRN, VAPA, VAV2, VCPIP1, VEZT, VIPAS39, VKORC1, VKORC1L1, VPS13B, VPS37C, VPS54, VRK1, VSIG1, VWA1, WASL, WDR12, WDR4, XIAP, XPO1, XPO5, YEATS2, YES1, YJU2, ZBTB1, ZBTB10, ZBTB14, ZBTB20, ZBTB3, ZBTB41, ZC3H12C, ZC3H7A, ZCCHC14, ZEB1, ZEB2, ZFP36L1, ZFP36L2, ZFP91, ZKSCAN1, ZMAT3, ZMYND8, ZNF10, ZNF100, ZNF107, ZNF117, ZNF12, ZNF217, ZNF233, ZNF236, ZNF24, ZNF253, ZNF254, ZNF267, ZNF281, ZNF397, ZNF420, ZNF43, ZNF430, ZNF431, ZNF432, ZNF438, ZNF451, ZNF484, ZNF493, ZNF518B, ZNF529, ZNF549, ZNF562, ZNF587B, ZNF608, ZNF609, ZNF620, ZNF626, ZNF644, ZNF652, ZNF675, ZNF680, ZNF701, ZNF703, ZNF708, ZNF714, ZNF724, ZNF730, ZNF737, ZNF816, ZNF91, ZNF98, ZYG11B
Column: 12974_2020_1822_MOESM2_ESM.xlsx-miR-142-3p-Gene

Genes (444): ABCG2, ABT1, ACACA, ADGRD1, AGAP3, AHNAK, AKAP10, ALDH1L1, ALDH3B1, ALG3, ALKBH1, ALS2, AMPD2, ANK2, ANKHD1-EIF4EBP3, ANKRD52, AP1B1, AP1S1, AP5B1, APH1A, ARF1, ARHGDIA, ARHGEF2, ARL6IP1, ARMC1, ARMCX3, ARPC4, ASF1B, ASH1L, ASS1, ASXL2, ATOSB, ATP2B1, ATPAF1, BAZ2A, BCL2L2, BCL9, BECN1, BICD2, BLTP1, BLTP2, BMPR2, BRD4, BRPF3, BRSK1, BTBD2, CALM3, CALR, CAMTA2, CANX, CBFB, CBR4, CCDC117, CCDC32, CCND1, CCND2, CCT3, CD2AP, CD2BP2, CD44, CD46, CD47, CDC42SE2, CDKN1B, CDR2, CDT1, CDYL, CELF1, CELSR2, CEP68, CFL1, CIC, CMC2, COG4, COPS3, COX7C, COXFA4L2, CPSF7, CPXM2, CSTPP1, CUL9, CYB5R3, DAG1, DBN1, DCLRE1B, DCUN1D4, DDIT4, DDX39B, DENND4B, DHDDS, DHX40, DIPK1B, DMPK, DMWD, DNAJA1, DNAJA4, DNAJB1, DOK1, DSP, DUSP8, DYNC1H1, DYNC1I1, EEF2, EFL1, EIF2S3, EIF4A1, EIF4G1, ELP1, EMC1, EMD, ENPP2, EP300, EPSTI1, ERF, ESYT1, EWSR1, FAM199X, FAM222B, FASTKD4, FBXO41, FDXR, FERMT2, FKBP10, FKBP8, FKBP9, FLII, FLNA, FMO5, FOLR1, FOXJ2, FRMD6, FUS, GABRA4, GALNT2, GCNT1, GIGYF1, GOSR1, GPATCH2L, GPR155, GPRASP1, GPSM1, GSR, GTF2F1, HAPSTR1, HECTD3, HEXIM1, HIF1AN, HIPK2, HIPK3, HMCN1, HNRNPD, HNRNPF, HNRNPL, HNRNPM, HNRNPU, HOXA9, HOXB4, HRK, HYDIN, IGF2BP1, INPP5F, IPO9, IQCC, IRF2BP2, ISG20L2, ITGB1, JADE2, JPH2, JRK, KDM2A, KDM5C, KIF13B, KIF1B, KLC3, KLF3, KLHDC3, KLHL42, KMT2A, KMT2D, KPNA6, KRT19, L3HYPDH, LARP1, LECT2, LENG8, LGALS3BP, LGR4, LIN28B, LLGL1, LNPEP, LRATD2, LRBA, LRCH1, LRRC8D, LRRN2, LSAMP, LSM10, MAF1, MAGEC2, MAN1A2, MAP4, MAP6, MAP7D1, MAPKAPK2, MAPRE1, MBD3, MBTD1, MBTPS1, MKNK2, MLLT6, MOB1A, MPRIP, MROH1, MRPL10, MSX2, MTCH1, MTMR11, MTURN, MYEF2, NAPB, NARF, NATD1, NBEAL2, NCOA6, NCR3LG1, NDC1, NDUFV1, NECAB1, NELFA, NELFB, NFE2L1, NIPBL, NNAT, NOL7, NOTCH2, NPLOC4, NPTN, NPTX1, NPTX2, NRDC, NRIP1, NUDCD2, NUP58, OTUB1, P2RY11, P4HB, PABPN1, PACSIN2, PAG1, PAPSS1, PARP16, PCDH1, PCDH10, PCDHGA5, PCLO, PCMTD1, PDAP1, PDCD4, PECR, PEDS1-UBE2V1, PEG10, PEG3, PFN1, PGAM5, PHACTR2, PHC3, PHF19, PHLDA1, PILRB, PIM3, PKMYT1, PLAUR, PLCB1, PLXNA1, PLXNA3, PMP2, PNMA1, PNMA8A, POLR1A, POU2F1, PPFIA1, PPP1R10, PPP1R37, PREX2, PRKAA1, PRORP, PROSER3, PRP4K, PRRC2A, PSMB9, PSMC3, PSME3, PSME4, PTPA, PTPRF, PTPRN, PYCR1, RAB11FIP2, RAB31, RAB3C, RAB5B, RACK1, RBFOX1, RBM14, RBM4, RC3H1, RDH11, RER1, RHOB, RITA1, RNF216, RNF43, RPL10, RPL15, RPL22, RPL32, RPL36AL, RPL8, RPRD2, RPS14, RPS21, RTL10, RUSF1, SACM1L, SATB2, SBF1, SBNO2, SEC24A, SEC24C, SEC61A2, SEMA3C, SENP3, SEPTIN3, SERBP1, SERPINA1, SF1, SFRP1, SFT2D2, SFXN3, SHMT2, SIRT5, SKIDA1, SLC25A48, SLC2A1, SLC33A2, SLC35A3, SLC35D1, SLC35D2, SLC38A2, SLC39A11, SLC39A7, SLC46A1, SLIT1, SMC1A, SMG5, SMG6, SMIM29, SNAPC4, SNRK, SNX12, SNX25, SQSTM1, SRCAP, SRF, SRSF9, ST8SIA3, STARD3, STMN1, STT3A, STX16, STX6, SURF6, SUSD6, SV2A, SYCN, SYDE2, SYN2, SYT1, TAF6L, TAOK1, TAOK2, TBL1XR1, TBL2, TCEAL2, TCEAL5, TEX261, TIA1, TLN1, TMED10, TMEM107, TMEM123, TMEM229A, TMEM248, TMEM25, TMEM63C, TMLHE, TNC, TNF, TNFRSF12A, TNPO2, TNRC6A, TOX4, TRAPPC6B, TRIM11, TRIM28, TRIM41, TRIM65, TRIOBP, TRIR, TTC3, TTPAL, TTYH3, TUBB, TWF1, UBE2I, UBE2L3, UBQLN1, UBR5, UBR7, UNC5B, USP8, USP9X, VGLL4, WDR5, XPO7, XRCC1, YLPM1, YME1L1, YWHAZ, ZBED6, ZBTB48, ZC3H7A, ZC3H7B, ZFP36L1, ZFTA, ZNF146, ZNF267, ZNF514, ZNF580, ZNF680, ZNF711, ZNF768, ZSCAN29, ZZZ3
Column: 12974_2020_1822_MOESM2_ESM.xlsx-miR-328-Ensembl_gene_ID

Genes (444): ABCG2, ABT1, ACACA, ADGRD1, AGAP3, AHNAK, AKAP10, ALDH1L1, ALDH3B1, ALG3, ALKBH1, ALS2, AMPD2, ANK2, ANKHD1-EIF4EBP3, ANKRD52, AP1B1, AP1S1, AP5B1, APH1A, ARF1, ARHGDIA, ARHGEF2, ARL6IP1, ARMC1, ARMCX3, ARPC4, ASF1B, ASH1L, ASS1, ASXL2, ATOSB, ATP2B1, ATPAF1, BAZ2A, BCL2L2, BCL9, BECN1, BICD2, BLTP1, BLTP2, BMPR2, BRD4, BRPF3, BRSK1, BTBD2, CALM3, CALR, CAMTA2, CANX, CBFB, CBR4, CCDC117, CCDC32, CCND1, CCND2, CCT3, CD2AP, CD2BP2, CD44, CD46, CD47, CDC42SE2, CDKN1B, CDR2, CDT1, CDYL, CELF1, CELSR2, CEP68, CFL1, CIC, CMC2, COG4, COPS3, COX7C, COXFA4L2, CPSF7, CPXM2, CSTPP1, CUL9, CYB5R3, DAG1, DBN1, DCLRE1B, DCUN1D4, DDIT4, DDX39B, DENND4B, DHDDS, DHX40, DIPK1B, DMPK, DMWD, DNAJA1, DNAJA4, DNAJB1, DOK1, DSP, DUSP8, DYNC1H1, DYNC1I1, EEF2, EIF2S3, EIF4A1, EIF4G1, ELP1, EMC1, EMD, ENPP2, EP300, EPSTI1, ERF, ESYT1, EWSR1, F12, F5, FAM199X, FAM222B, FASTKD4, FBXO41, FDXR, FERMT2, FKBP10, FKBP8, FKBP9, FLII, FLNA, FMO5, FOLR1, FOXJ2, FRMD6, FUS, GABRA4, GALNT2, GCNT1, GIGYF1, GOSR1, GPATCH2L, GPR155, GPRASP1, GPSM1, GSR, GTF2F1, HAPSTR1, HECTD3, HEXIM1, HIF1AN, HIPK2, HIPK3, HMCN1, HNRNPD, HNRNPF, HNRNPL, HNRNPM, HNRNPU, HOXA9, HOXB4, HRK, HYDIN, IGF2BP1, INPP5F, IPO9, IQCC, IRF2BP2, ISG20L2, ITGB1, JADE2, JPH2, JRK, KDM2A, KDM5C, KIF13B, KIF1B, KLC3, KLF3, KLHDC3, KLHL42, KMT2A, KMT2D, KPNA6, KRT19, L3HYPDH, LARP1, LECT2, LENG8, LGALS3BP, LGR4, LIN28B, LLGL1, LNPEP, LRATD2, LRBA, LRCH1, LRRC8D, LRRN2, LSAMP, LSM10, MAF1, MAGEC2, MAN1A2, MAP4, MAP6, MAP7D1, MAPKAPK2, MAPRE1, MBD3, MBTD1, MBTPS1, MKNK2, MLLT6, MOB1A, MPRIP, MROH1, MRPL10, MSX2, MTCH1, MTMR11, MTURN, MYEF2, NAPB, NARF, NATD1, NBEAL2, NCOA6, NCR3LG1, NDC1, NDUFV1, NECAB1, NELFA, NELFB, NFE2L1, NIPBL, NNAT, NOL7, NOTCH2, NPLOC4, NPTN, NPTX1, NPTX2, NRDC, NRIP1, NUDCD2, NUP58, OTUB1, P2RY11, P4HB, PABPN1, PACSIN2, PAG1, PAPSS1, PARP16, PCDH1, PCDH10, PCDHGA5, PCLO, PCMTD1, PDAP1, PDCD4, PECR, PEDS1-UBE2V1, PEG10, PEG3, PFN1, PGAM5, PHACTR2, PHC3, PHF19, PHLDA1, PILRB, PIM3, PKMYT1, PLAUR, PLCB1, PLXNA1, PLXNA3, PMP2, PNMA1, PNMA8A, POLR1A, POU2F1, PPFIA1, PPP1R10, PPP1R37, PREX2, PRKAA1, PRORP, PROSER3, PRP4K, PRRC2A, PSMB9, PSMC3, PSME3, PSME4, PTPA, PTPRF, PTPRN, PYCR1, RAB11FIP2, RAB31, RAB3C, RAB5B, RACK1, RBFOX1, RBM14, RBM4, RC3H1, RDH11, RER1, RHOB, RITA1, RNF216, RNF43, RPL10, RPL15, RPL22, RPL32, RPL36AL, RPL8, RPRD2, RPS14, RPS21, RTL10, RUSF1, SACM1L, SATB2, SBF1, SBNO2, SEC24A, SEC24C, SEC61A2, SEMA3C, SENP3, SERBP1, SERPINA1, SF1, SFRP1, SFT2D2, SFXN3, SHMT2, SIRT5, SKIDA1, SLC25A48, SLC2A1, SLC33A2, SLC35A3, SLC35D1, SLC35D2, SLC38A2, SLC39A11, SLC39A7, SLC46A1, SLIT1, SMC1A, SMG5, SMG6, SMIM29, SNAPC4, SNRK, SNX12, SNX25, SQSTM1, SRCAP, SRF, SRSF9, ST8SIA3, STARD3, STMN1, STT3A, STX16, STX6, SURF6, SUSD6, SV2A, SYCN, SYDE2, SYN2, SYT1, TAF6L, TAOK1, TAOK2, TBL1XR1, TBL2, TCEAL2, TCEAL5, TEX261, TIA1, TLN1, TMED10, TMEM107, TMEM123, TMEM229A, TMEM248, TMEM25, TMEM63C, TMLHE, TNC, TNF, TNFRSF12A, TNPO2, TNRC6A, TOX4, TRAPPC6B, TRIM11, TRIM28, TRIM41, TRIM65, TRIOBP, TRIR, TTC3, TTPAL, TTYH3, TUBB, TWF1, UBE2I, UBE2L3, UBQLN1, UBR5, UBR7, UNC5B, USP8, USP9X, VGLL4, WDR5, XPO7, XRCC1, YLPM1, YME1L1, YWHAZ, ZBED6, ZBTB48, ZC3H7A, ZC3H7B, ZFP36L1, ZFTA, ZNF146, ZNF267, ZNF514, ZNF580, ZNF680, ZNF711, ZNF768, ZSCAN29, ZZZ3
Column: 12974_2020_1822_MOESM2_ESM.xlsx-miR-328-Gene

Paper: PMC7187511
